Gene lists read by software from the paper's tables and supplementary files (Rummagene). Names were converted to human gene symbols, whatever the organism studied; row order is not kept.

Genes (10): ATP5PF, F10, F11, F12, F2, F3, F5, F7, F8, F9
Column: 41598_2023_Article_31081.nxml--Unnamed_0
Caption: AEFA-CSR is compared with its competitors with respect to their computational time in Table **12**  CPU time comparison for benchmarks at dimension = 30 and population = 30F1F2F3F4F5F6F7F8F9F10F11F12F13F14F15F16F17F18F19F20

Genes (11): ATP5PF, F10, F11, F12, F2, F3, F5, F7, F8, F9, MAMLD1
Column: 41598_2023_Article_31081.nxml--Function

Paper: PMC10008842
